Paper: PMC4906884
Source: Rummagene, which extracts columns of genes from supplementary tables. Genes are given as human symbols even where the study used another organism, and not in the table's order.

Column: 12917_2016_739_MOESM3_ESM.xlsx-genes-Gene_symbol
Genes (83): FGFR2, EIF2AK3, COL11A2, COL1A2, HAPLN1, PEX26, FGF23, P3H1, CHST3, COL3A1, SUMF1, HOXC8, BPNT2, PKD1, FAR1, ALPL, DYNC2H1, FGFR3, PEX10, PEX7, MMP9, SOX5, COL1A1, COL5A1, MATN3, NEK1, COL9A1, INPPL1, ACAN, CTSK, SOX6, BGN, BGLAP, ARSF, PEX5, PEX14, FLNB, BMPR1A, PEX1, MATN1, HDAC6, GPX4, PEX19, PEX16, CANT1, COL9A2, DYM, AGPS, SHOX, EBP, PEX6, TRPV4, NPR2, BMPR1B, SOX9, EVC, RAB33B, TRIP11, ANKH, GJA1, FGFR1, TRAPPC2, FGF4, PEX12, COL10A1, SLC35D1, PEX2, COL11A1, COMP, IHH, NSDHL, GNPAT, PEX13, PTH, SLC13A1, ITGB1, MGP, NFIX, PEX3, DDR2, CMKLR2, COL2A1, MMP13
